Gene lists read by software from the paper's tables and supplementary files (Rummagene). Names were converted to human gene symbols, whatever the organism studied; row order is not kept.

Genes (25): ARL6IP1 BFAR CEP20 COQ7 CREBBP DNAJA3 EARS2 FLYWCH2 KIF22 KNOP1 LCMT1 NFATC2IP NUBP1 POLR3K REXO5 RMI2 RPUSD1 SNRNP25 TBL3 TMEM186 TRAP1 TUFM UBE2I UBFD1 ZSCAN32
Column: nihms-1820308.nxml--Breast_CaCorrelated_Gene
Caption: uses the Benjamini-Hochberg False Discovery Rate correction procedure for multiple comparisons [14], as in **Table 2**  Genes with expression most significantly correlated with PALB2, leftmost 5 columns in breast cancer, rightmost five columns in pancreatic cancer. Six genes, EARS2, ARL6IP1, DNAJA3, KNOP1, RPUSD1, and TMEM186, had expression significantly correlated with PALB2 in both breast and pancreatic cancer. EARS2 was the only gene in the breast cancer and pancreatic cancer subjects that coexpressed with PALB2 and was significantly related to pancreatic cancer survival. Q value is derived from the Benjamini-Hochberg False Discovery Rate correction procedure for multiple comparisons. (cBioPortal)KNOP1ERI2TMEM186ZNF646HMOX2NMRAL1PARNCDC37EARS2FAM32ADNAJA3CYSRT1IQCKOSBPL3ERCC4TRAPPC10ARL6IP1NMUP2RX4RRN3THUMPD1RPUSD1TMEM154FAM86KPGSPT1

Genes (24): ARL6IP1 CDC37 CYSRT1 DNAJA3 EARS2 ERCC4 ERI2 FAM32A GSPT1 HMOX2 IQCK KNOP1 NMRAL1 NMU OSBPL3 P2RX4 PARN RPUSD1 RRN3 THUMPD1 TMEM154 TMEM186 TRAPPC10 ZNF646
Column: nihms-1820308.nxml--Pancreatic_CaCorrelated_Gene

Paper: PMC9427692
